Paper: PMC11750999
Source: Rummagene, which extracts columns of genes from supplementary tables. Genes are given as human symbols even where the study used another organism, and not in the table's order.

Column: Table1.docx-0-Antibody
Genes (5): IL3RA, PTPRC, CD19, CD14, NCAM1

Column: Table1.docx-2-Antibody
Genes (5): CD80, PTPRC, CD40, CD86, CD83

Column: Table1.docx-3-Antibody
Genes (12): CCR6, ITGA1, CD4, CXCR3, CXCR5, CCR7, KLRB1, CD8A, DPP4, CD69, CD38, IL7R

Column: Table1.docx-4-Antibody
Genes (18): CXCR5, CD4, CD27, KLRB1, CD14, CD24, CD38, SDC1, CD28, CD34, CD19, IL7R, CD8A, CR2, NCAM1, THBD, PDCD1, IL3RA
